Paper: PMC3694475
Gene lists read by software from the paper's tables and supplementary files (Rummagene). Names were converted to human gene symbols, whatever the organism studied; row order is not kept.

Column: 1479-5876-11-145-S5.docx-0-Gene_name
Caption: and NCR1(NKp46) were significantly associated with survival of breast cancer patients (Figure 3B-Additional file **5**)  Additional file 5: Table S2Survival Analysis. Type of univariate test used: Cox proportional hazards model, Wald Statistic. Permutation p-values for significant genes were computed based on 10000 random permutations. Hazard ratio is the ratio of hazards for a two-fold change in the gene expression level. It is equal to exp (b) where b is the Cox regression coefficient  Click here for file
Genes (5): KLRK1, CD226, NCR2, NCR1, CRTAM
